Paper: PMC11641653
Source: Rummagene, which extracts columns of genes from supplementary tables. Genes are given as human symbols even where the study used another organism, and not in the table's order.

Column: ijms-25-13075.nxml-Table_5-Gene
Genes (28): ASPSCR1, BIVM, BORCS7, C1D, C9orf78, DPP8, FBXO34, FYB2, GDE1, GNAI1, IKBIP, IVL, LRRFIP1, MED13L, MSH3, NBR1, PITX3, PNISR, PTBP3, PTPN12, RBL2, RTBDN, SCOC, SRP9, TAF3, TMEM126B, USP28, ZNF267
